Paper: PMC11757262 (part 1 of 5)
Source: Rummagene, which extracts columns of genes from supplementary tables. Genes are given as human symbols even where the study used another organism, and not in the table's order.

Column: fimmu-15-1430583.nxml-Table_1-Gene_Name
Genes (6): DMRTA1 FASN GAPDH SLC1A6 SPINK4 SPINK5

Column: fimmu-15-1430583.nxml-Table_2-Gene_ID
Genes (34): ALDH1A3 AURKA B3GALT6 B3GAT3 B3GNT3 CASP6 CHPF CHST6 DCN ENO1 G6PD GALK1 GAPDH GMPPA HSPA5 IDUA KDELR3 ME1 NUP205 PAM PFKM PGM2L1 PLOD1 PMM2 PPP2CB PYGB RAE1 RBCK1 SLC2A3 SOX9 SPAG4 STC1 TPI1 TPST1

Column: Table4.xlsx-B-A_diff-id
Genes (1628): A2ML1 AADAT ABAT ABCC3 ABCC5 ABI3BP ACAT1 ACOT7 ACOT9 ACOXL ACP5 ACP6 ACSBG1 ACSL5 ACTA2 ACTC1 ACTG2 ACTN1 ACVR1 ADA ADAM12 ADAM19 ADAMDEC1 ADAMTS12 ADAMTS14 ADAMTS2 ADAMTS4 ADAMTSL4 ADCY3 ADCY7 ADCY9 ADM ADORA2B AEBP1 AFAP1 AFAP1L2 AGR2 AGTRAP AHNAK AIF1 AIFM3 AIM2 AKAP12 AKR1C2 AKR1C3 AKT3 ALDH1A1 ALDH1A3 ALDH1B1 ALDH1L1 ALDH1L2 ALDH4A1 ALOX5 ALOX5AP AMD1 AMOTL1 AMOTL2 AMT ANGPTL2 ANKH ANLN ANPEP ANTXR1 ANTXR2 ANXA1 ANXA10 ANXA2 ANXA3 ANXA5 ANXA6 AOAH AP1S2 AP3S1 APBB1IP APBB2 APCDD1L APOE AQP3 AQP9 AR AREG ARFGAP3 ARHGAP21 ARHGAP29 ARHGAP9 ARHGEF10L ARHGEF4 ARL14 ARL4C ARSI ARSJ ASCC2 ASPM ASPN ATAD2 ATF3 ATF7IP2 ATOH8 ATP11A ATP1A1 ATP1A4 ATP6V1B2 ATP8B1 ATP8B2 ATXN1 AURKA AURKB AXL AZGP1 B2M B3GNT5 B4GALT5 BACH1 BAG2 BAG3 BAMBI BARX2 BATF BATF2 BCAM BCAR3 BCAS1 BCAT1 BCAT2 BCL2A1 BDKRB2 BGN BHMT BICC1 BIN1 BIN2 BIRC3 BIRC5 BLVRA BMAL2 BMP1 BMP3 BMP7 BNC1 BTBD16 BTG2 BTG3 BUB1 BUB1B C1QA C1QB C1QC C1QTNF1 C1R C1S C1orf162 C1orf74 C2 C3 C3AR1 C5AR1 C6orf141 C6orf15 C9orf40 CA2 CAB39 CAB39L CACNA1D CACNA2D1 CALB2 CALD1 CALML3 CALML5 CALU CAP2 CAPN2 CAPN5 CAPN9 CAPNS2 CAPS CARD10 CARD11 CASP1 CASP14 CASQ1 CAV1 CAV2 CCDC80 CCL11 CCL13 CCL18 CCL19 CCL2 CCL20 CCL21 CCL24 CCL4 CCL5 CCL8 CCNA1 CCNA2 CCNB1 CCNB2 CCND2 CCNE2 CCR1 CD109 CD14 CD163 CD2 CD209 CD248 CD274 CD300A CD300C CD300LF CD36 CD37 CD38 CD3E CD44 CD47 CD48 CD52 CD53 CD59 CD6 CD69 CD7 CD74 CD79A CD82 CD83 CD84 CD86 CD8A CD93 CD99 CDA CDC20 CDC25B CDC42EP1 CDC42EP3 CDC42EP5 CDCA2 CDCA5 CDCA7 CDCA7L CDCA8 CDCP1 CDH11 CDH2 CDH23 CDH26 CDH3 CDK5R1 CDK6 CDKN2A CDKN2B CDKN3 CDV3 CEACAM5 CEACAM6 CEBPA CEBPB CENPA CENPE CENPF CENPN CEP55 CERK CFB CFI CFL2 CGN CHAC2 CHEK1 CHI3L1 CHI3L2 CHN1 CHRDL2 CHST11 CHST3 CHST7 CHSY1 CILP CKAP2L CKS1B CKS2 CLCA2 CLCA4 CLCF1 CLDN23 CLEC11A CLEC2B CLEC4A CLEC5A CLEC7A CLIC4 CLIP4 CMKLR1 CMYA5 CNFN CNGA1 CNN1 CNN3 CNTN1 CNTN3 COCH COL10A1 COL11A1 COL12A1 COL13A1 COL14A1 COL15A1 COL16A1 COL17A1 COL18A1 COL1A1 COL1A2 COL3A1 COL4A1 COL4A2 COL5A1 COL5A2 COL5A3 COL6A1 COL6A2 COL6A3 COL7A1 COL8A1 COL8A2 COLEC12 COMP COPZ2 CORO1A CORO1C COTL1 COX7A1 COXFA4L3 CPA3 CPA4 CPE CPNE8 CPVL CPXM1 CPXM2 CRCT1 CREB3L1 CRH CRISPLD1 CRISPLD2 CROT CRTAC1 CRYAB CSF1 CSF1R CSF2 CSF2RB CSF3 CSPG4 CST6 CST7 CTHRC1 CTLA4 CTNNAL1 CTSB CTSC CTSE CTSH CTSK CTSZ CX3CL1 CXCL1 CXCL10 CXCL11 CXCL12 CXCL13 CXCL16 CXCL2 CXCL3 CXCL5 CXCL6 CXCL9 CXCR4 CYB5A CYBB CYBRD1 CYP1B1 CYP26B1 CYP2J2 CYP3A5 CYP4B1 CYP4F12 CYP4F8 DAB2 DACT1 DAPK1 DBN1 DCBLD1 DCBLD2 DCN DDR2 DDX21 DEFB1 DEGS1 DEGS2 DEK DENND2D DEPDC1 DEPDC1B DEPDC7 DES DGAT2 DHCR24 DHRS2 DHRS9 DIAPH3 DIO2 DIXDC1 DKK1 DKK3 DNAJA4 DNAJB5 DNM1 DNMT1 DOCK10 DOCK11 DOCK2 DOK2 DPP4 DPT DPYD DPYSL2 DPYSL3 DSC2 DSC3 DSE DSG3 DSP DTL DUSP1 DUSP10 DUSP14 DUSP2 DUSP5 DUSP7 DYSF E2F7 ECHDC2 ECM1 ECM2 ECT2 EDIL3 EDN1 EDNRA EEF1A2 EFEMP1 EFNB2 EFS EGFR EGR1 EGR2 EGR3 EHBP1 EHD2 EIF5A2 ELF3 ELF5 ELK3 ELL2 ELOVL4 ELOVL5 EMILIN1 EMP1 EMP3 EMX2 ENAH ENDOD1 ENPEP ENTPD1 ENTPD3 EPB41L2 EPDR1 EPHB2 EPHB6 EPN3 EPSTI1 ERBB3 EREG ERN2 ERRFI1 ETV5 EVI2A EVI2B EVPL EVX1 EXO1 EXT1 F13A1 F2R F3 FAAH FABP4 FABP6 FAM20A FAM20C FAM3B FAM3C FAM3D FAM43A FAP FAS FBLN2 FBN1 FBN2 FBP1 FBXL7 FBXO32 FBXO5 FCER1G FCGR2A FCGR2B FCGR3B FCRLB FEN1 FGD6 FGFBP1 FGFR3 FGL2 FHL1 FILIP1L FJX1 FKBP10 FKBP5 FKBP9 FLI1 FLNA FLNC FMNL2 FMO1 FMOD FN1 FNDC1 FOLR2 FOSL1 FOXA1 FOXD1 FOXJ1 FOXM1 FOXQ1 FPR1 FRMD4B FRY FSCN1 FST FSTL1 FSTL3 FSTL4 FXYD3 FXYD4 FXYD5 FXYD6 FYN G0S2 GABRP GADD45B GAL GALNT10 GALNT5 GALNT6 GAS1 GAS6 GAS7 GATA2 GATA3 GATA6 GBP1 GBP4 GBP5 GBP6 GCLM GCNT1 GCNT3 GDF15 GDPD2 GDPD3 GEM GFI1 GFOD1 GFPT2 GGH GGT6 GIMAP4 GJB2 GJB3 GJC1 GLCE GLIPR1 GLT8D2 GNA12 GNB4 GNG11 GNG2 GNG4 GNLY GOLGA8A GOLT1A GPC4 GPC6 GPD1L GPNMB GPR153 GPR15LG GPR160 GPR161 GPR171 GPR176 GPR34 GPR37 GPR68 GPR87 GPRC5A GPRC5C GPRIN1 GPX2 GREM1 GRHL3 GRK5 GSN GSTA1 GSTM1 GSTM2 GSTM3 GSTM4 GULP1 GYPC GZMA GZMB GZMH GZMK HAPLN3 HAS2 HAS3 HAVCR2 HBEGF HCK HCST HEG1 HEPH HERC5 HERC6 HES2 HEYL HIF1A HIVEP1 HK3 HLA-A HLA-B HLA-DMB HLA-DOA HLA-DPA1 HLA-DPB1 HLA-DQA1 HLA-DQB1 HLA-DQB2 HLA-DRA HLA-F HMGA2 HMGCS2 HMMR HMOX1 HOMER2 HOXB3 HOXB5 HOXB6 HOXB8 HOXD11 HPSE HS3ST3A1 HS3ST3B1 HS3ST6 HS6ST3 HSD11B1 HSD17B2 HSD17B6 HSPA4L HSPA6 HSPG2 HTRA1 HTRA3 HYCC1 ICA1 ICAM1 ICOS ID1 ID4 IDH1 IDUA IER3 IER5 IFI16 IFI27 IFI44 IFI44L IFI6 IFIH1 IFIT1 IFIT2 IFIT3 IFITM1 IFITM2 IFITM3 IFT140 IGF2BP2 IGF2BP3 IGFBP3 IGFBP5 IGFBP6 IGFBP7 IGFL2 IGSF6 IKZF1 IKZF2 IL10RA IL11 IL13RA1 IL13RA2 IL15 IL15RA IL1A IL1B IL1R2 IL1RAP IL20RB IL24 IL27RA IL2RA IL2RB IL2RG IL32 IL33 IL4I1 IL6 IL6ST IL7R IMPA2 INA INHBA IPPK IQGAP2 IQGAP3 IRAK1 IRF1 IRF8 ISG20 ISLR ISYNA1 ITGA1 ITGA11 ITGA2 ITGA4 ITGA5 ITGAL ITGAM ITGAV ITGAX ITGB1 ITGB2 ITGB5 ITGB8 ITGBL1 ITM2A ITM2C ITPR2 ITPR3 JAG1 JAK2 JAM3 JAZF1 JUN KATNAL1 KCNE4 KCNJ15 KCNJ8 KCNMB1 KCNN4 KCNQ1 KCTD12 KCTD9 KDELR3 KIAA0040 KIF11 KIF14 KIF20A KIF23 KIF2A KIF2C KIF4A KIF5C KIFC2 KITLG KLC3 KLF10 KLF11 KLF13 KLF15 KLF4 KLF9 KLHDC7A KLHDC7B KLHL5 KLK10 KLK11 KLK5 KLK6 KLK7 KLK8 KRT1 KRT13 KRT14 KRT16 KRT20 KRT4 KRT5 KRT6B KRT7 KRT75 KRT8 KRT81 KRTAP5-9 KRTCAP3 KYNU L1CAM LAG3 LAIR1 LAMA2 LAMA3 LAMA4 LAMB3 LAMC2 LAMP2 LAMP3 LAP3 LAPTM5 LATS2 LAYN LBH LCN2 LCP1 LCP2 LDHA LDLR LDLRAD3 LEF1 LEMD1 LGALS1 LIF LILRA5 LILRB2 LILRB3 LILRB4 LIMA1 LIPA LIPG LITAF LIX1L LMCD1 LMO7 LMOD1 LOX LOXL2 LRIG1 LRIG3 LRP1 LRP8 LRRC15 LRRC25 LRRC32 LRRC42 LRRC8A LRRC8C LST1 LTBP1 LTBP2 LUM LY6E LY86 LY96 LYN LYPD6 LYZ MACF1 MAD2L1 MAF MAFB MAL MALL MAMDC2 MAOA MAOB MAP1B MAP4K4 MAPK10 MAPK8IP3 MAPRE2 MARCO MARVELD1 MATCAP2 MCAM MCFD2 MCM10 MCM2 MCM4 MCM6 MCOLN3 MCTP1 ME1 ME3 MELK MFAP2 MFAP3L MFAP4 MFAP5 MFGE8 MFHAS1 MGLL MGP MICAL2 MICB MKI67 MLF1 MMD MME MMEL1 MMP1 MMP10 MMP11 MMP12 MMP13 MMP14 MMP2 MMP3 MMP7 MMP9 MNDA MOGAT2 MORC4 MOXD1 MPP1 MRAS MRC1 MRC2 MRGPRF MS4A4A MS4A6A MS4A7 MSC MSLN MSMB MSN MSR1 MSRB3 MST1 MSX2 MT1E MT1G MT1H MT1M MT1X MT2A MTAP MTHFD2 MUC16 MUC20 MX1 MXD1 MXRA5 MXRA7 MYADM MYC MYEOV MYH10 MYH11 MYL9 MYLK MYO10 MYO1B MYO1E MYO1F MYO1G MYO5A NAB1 NADSYN1 NAV2 NCAPG NCF2 NCK1 NCKAP1L NCOA7 NDC80 NDE1 NDST1 NEIL3 NEK2 NEK6 NES NETO2 NEXN NFIL3 NFIX NGFR NHERF1 NID1 NID2 NKG7 NLRC5 NMT2 NMU NNMT NOD2 NOTCH2 NOX4 NPAS2 NPC1 NPNT NR3C1 NRBF2 NRP1 NRP2 NSUN6 NT5E NTN1 NUAK1 NUP155 NUP62CL NUPR1 NUSAP1 OAT ODC1 OGFRL1 OIP5 OLFM4 OLFML1 OLFML2A OLFML2B OLFML3 OLR1 OPN3 OPTN OSBPL10 OSCAR OSM OSMR OSR1 OSR2 OTUD1 OVGP1 OXCT1 P2RY6 P4HA2 PADI3 PALLD PAM PANX1 PAPPA PAPSS2 PAQR4 PAQR5 PAQR8 PARP9 PARVB PBK PCDH18 PCDH7 PCOLCE PCOLCE2 PCP2 PCP4 PCP4L1 PDCD1LG2 PDE10A PDE4B PDGFB PDGFC PDGFRA PDGFRB PDGFRL PDIA6 PDLIM3 PDLIM4 PDLIM7 PDPN PDZD2 PDZK1IP1 PDZRN3 PECAM1 PELO PFKFB3 PFKP PGK1 PGLYRP3 PGM1 PGM2L1 PHF19 PHLDA1 PHLDA2 PHLDB3 PI15 PI3 PIGZ PIK3AP1 PIK3C2B PIK3CD PILRA PIM2 PIR PITX1 PKP1 PKP2 PLA2G2F PLA2G4C PLA2G4F PLA2G6 PLA2G7 PLAC8 PLAGL1 PLAT PLAU PLAUR PLCD1 PLCD3 PLCE1 PLCL2 PLEK PLEKHA4 PLEKHA6 PLEKHG6 PLEKHH1 PLEKHO1 PLK1 PLK2 PLN PLOD1 PLOD2 PLS3 PLSCR1 PLSCR4 PLXDC1 PLXDC2 PLXNB1 PLXNC1 PMAIP1 PMP22 PNCK PNMA1 PNMT PODN PODNL1 PODXL POF1B POPDC3 POSTN PPARG PPFIBP2 PPM1H PPP1R14C PPP1R3C PPP1R9A PRC1 PRDM1 PRDX4 PRF1 PRICKLE1 PRNP PROS1 PRPS1 PRR11 PRR15 PRR16 PRRG1 PRRX1 PRRX2 PRSS23 PRSS3 PRTFDC1 PSCA PSMB9 PTGDS PTGFRN PTGIS PTGS1 PTGS2 PTHLH PTK6 PTMS PTP4A1 PTPN12 PTPN22 PTPRC PTPRG PTPRR PTPRZ1 PTTG1 PTX3 PVALB PVR PYGB RAB15 RAB23 RAB27A RAB31 RAB32 RAB38 RAB3IL1 RAC2 RACGAP1 RAD51AP1 RALB RAMP1 RAP1GAP RAPGEFL1 RARRES1 RARRES2 RASA3 RASD1 RASGRP1 RASL12 RASSF4 RASSF8 RBMS3 RBP1 RCN3 RCSD1 RDX REEP6 RFC3 RFTN1 RGS1 RGS10 RGS2 RGS20 RGS4 RHBG RHCG RHOU RHPN1 RIGI RIN2 RNASE1 RNASE2 RNASE6 RNASE7 RND3 RNF128 RNF130 ROBO1 ROR2 RRAD RRAS RRAS2 RRM1 RRM2 RSAD2 RSPO3 RTKN RUNX2 RUNX3 S100A10 S100A12 S100A14 S100A16 S100A2 S100A7 S100A7A S100A8 S100A9 S100P SACK1A SACK1D SACS SAMD4A SAMD9 SAMD9L SAMHD1 SAMSN1 SAT1 SAV1 SBSN SCARF2 SCD5 SCEL SCG5 SCNN1B SCNN1G SCRN1 SCUBE2 SDC2 SDCBP SDS SEC14L2 SEC24D SECTM1 SELPLG SEMA3A SEMA3F SEMA5A SEMA6A SERINC2 SERPINA1 SERPINA3 SERPINB1 SERPINB13 SERPINB2 SERPINB3 SERPINB4 SERPINB5 SERPINB7 SERPINB9 SERPINE1 SERPINE2 SERPINF1 SERPING1 SETBP1 SFN SFRP1 SFRP2 SFRP4 SGCB SGCE SGPP1 SGTB SH2B3 SH3BP4 SH3GLB2 SH3KBP1 SH3PXD2B SH3RF2 SHCBP1 SHH SHROOM1 SHROOM3 SIDT1 SIGLEC1 SIGLEC10 SIRPA SLA SLAMF8 SLC11A1 SLC12A8 SLC14A1 SLC15A3 SLC16A1 SLC1A3 SLC1A4 SLC22A3 SLC23A2 SLC24A3 SLC25A25 SLC25A43 SLC29A3 SLC2A12 SLC2A3 SLC30A2 SLC30A4 SLC31A2 SLC38A5 SLC39A14 SLC39A8 SLC41A2 SLC43A3 SLC44A3 SLC44A4 SLC6A14 SLC7A1 SLC7A4 SLC7A5 SLC7A7 SLC9A2 SLC9D1 SLCO1B3 SLCO2A1 SLCO2B1 SLCO3A1 SLFN11 SLITRK6 SLPI SMAD6 SMC2 SMOC2 SMOX SNAI1 SNAI2 SNCAIP SNCG SNX10 SOCS1 SOCS3 SOD2 SOD3 SORL1 SOX7 SOX9 SPAG4 SPARC SPARCL1 SPC25 SPECC1 SPHK1 SPI1 SPINK1 SPINK4 SPIRE1 SPIRE2 SPOCD1 SPOCK1 SPON1 SPP1 SPRR1B SPRR2G SRC SRD5A1 SRGN SRMS SRPX SSH3 ST3GAL4 ST3GAL5 ST3GAL6 ST6GAL1 ST6GALNAC5 ST8SIA4 STAB1 STARD4 STAT1 STAT3 STC1 STC2 STEAP1 STEAP4 STK17A STK17B STK38L STMN3 STOM STON1 STX11 STX19 STX2 SULF1 SULF2 SULT1A1 SULT1A2 SULT2A1 SULT2B1 SUSD3 SVIL SYDE1 SYT11 SYT17 SYT8 SYTL1 TAC3 TAGAP TAGLN TAGLN2 TAP1 TAP2 TBX1 TBX2 TBX3 TCF19 TCF4 TCF7L1 TCN1 TDO2 TEAD2 TEAD4 TESC TFPI2 TGFA TGFB1I1 TGFB2 TGFB3 TGFBI TGFBR1 TGFBR2 TGFBR3 TGM1 TGM2 THBD THBS1 THBS2 THRB THY1 TIMP1 TIMP2 TIPE3 TJP3 TK1 TLE2 TLR1 TLR2 TLR8 TM4SF1 TM7SF2 TMC4 TMC7 TMCC3 TMEM119 TMEM158 TMEM163 TMEM176A TMEM45A TMEM45B TMEM65 TMEM97 TMPRSS2 TMPRSS4 TMT1A TNC TNFAIP2 TNFAIP3 TNFAIP6 TNFRSF11B TNFRSF12A TNFRSF18 TNFRSF19 TNFRSF1B TNFSF10 TNFSF13B TNFSF4 TNNC1 TNNI2 TNNT1 TNNT3 TNS1 TOP2A TPBG TPD52L1 TPM1 TPM2 TPM4 TPSB2 TPST1 TPX2 TRAF3IP3 TRAK1 TRAM2 TRAPPC6A TREM1 TREM2 TRIB3 TRIM22 TRIM47 TRIP13 TRPS1 TRPV2 TSHZ3 TSPAN12 TSPAN2 TSPAN4 TSPAN5 TTK TTLL3 TUBA1A TUBA1B TUBA1C TUBB2B TUBB3 TUBB6 TWIST1 TWIST2 TXNRD1 TYMS TYROBP UAP1 UBE2C UBE2E2 UBE2L6 UBQLN1 UCHL1 UGT8 UHRF1 ULBP2 UPK1A UPK1B UPK2 UPK3A USP1 VASN VCAM1 VCAN VEGFC VGLL1 VILL VIM VIPR1 VMO1 VNN1 VSIG2 VSIG4 VSNL1 WAS WDHD1 WIPF1 WNT11 WNT2 WNT5B WNT7B WWTR1 XDH XG YWHAH YWHAQ ZBED2 ZEB1 ZEB2 ZIC2 ZNF281 ZNF365 ZNF439 ZNF440 ZNF469 ZNF486 ZNF521 ZNF532 ZNF552 ZNF626 ZNF662 ZNF682 ZNF692 ZNF91

Column: Table4.xlsx-C-A_diff-id
Genes (758): AANAT ABCB11 ABCC12 ABCD2 ABCG5 ACMSD ACR ACTG2 ACTL6B ACTL7A ACTN1 ACTN3 ACY1 ADA ADAM12 ADAM19 ADAMTS2 ADARB2 ADCY8 ADRA1B ADRA2B AEBP1 AFM AFP AGRP AKAP6 AKR1B1 AKR1C2 ALPI ALX4 AMBP AMELX AMOT ANLN ANXA1 ANXA10 ANXA3 APOE APOF APOL5 AQP10 ARHGDIG ARID3A ARL5C ARSF ASB10 ASB11 ASB15 ASIP ASPM ASPN AURKA AVP BCAS1 BCAT1 BEST4 BGN BHMT BMP10 BOLL BSN BTBD16 BTN1A1 BUB1 BUB1B C11orf42 C1QA C1QB C1QC C1R C1S C20orf144 C22orf23 C22orf31 C3 C9 C9orf43 C9orf57 CA5A CACNA1F CACNG2 CALD1 CALR3 CALU CAPNS2 CASP12 CASP14 CBX2 CCDC116 CCDC42 CCDC54 CCDC70 CCDC83 CCDC87 CCL11 CCL2 CCNA2 CCNB2 CD109 CD14 CD163 CD248 CDC14C CDC20 CDCA5 CDCA8 CDH11 CDH20 CDKN2A CDKN2B CDX4 CDY1 CEACAM5 CEACAM6 CEACAM8 CENPE CENPF CEP55 CETP CHAT CHI3L1 CHIA CHRM1 CHRM2 CHRNB4 CHRNE CIROZ CKAP2L CLCA4 CLDN16 CLEC12B CLIC3 CLIC4 CNGA3 COL10A1 COL11A1 COL12A1 COL15A1 COL19A1 COL1A1 COL1A2 COL3A1 COL4A1 COL5A1 COL5A2 COL6A1 COL6A2 COL6A3 COL8A1 COMP COXFA4L3 CPNE6 CRABP2 CRB2 CRHBP CRTAC1 CRX CRYAA CRYBA1 CRYBA2 CRYBA4 CRYBB1 CRYGA CRYGB CRYGN CSH1 CSRP3 CST6 CST8 CST9 CST9L CSTL1 CTHRC1 CTSK CTXN3 CXCL1 CXCL10 CXCL11 CXCL6 CXCL9 CYP2F1 CYP3A5 CYP7A1 DAPK3 DCBLD2 DCN DCST1 DDI1 DDX4 DEFA4 DEFB108B DEFB114 DEFB121 DEFB123 DEFB127 DEGS1 DHCR24 DHRS2 DKKL1 DLEU7 DMRTA1 DMRTB1 DNAJC5G DND1 DRD3 DSC2 DUSP21 DYDC1 EFEMP1 ELSPBP1 EMILIN1 EMP1 EPB42 F13B F2 F2R F2RL3 F3 FABP4 FAM24A FAM3B FAM3D FAM47A FAM47B FAM9A FBLN2 FBN1 FBN2 FCER1G FCGR2A FGF10 FGF3 FGF8 FGFR3 FIGLA FKBP10 FLNA FN1 FNDC7 FOXB1 FOXE3 FOXM1 FRRS1 FSHR FSTL1 FZD2 G6PC2 GAB4 GABRA1 GABRA6 GABRR3 GADL1 GAL3ST3 GALNTL5 GALR1 GALR3 GARIN3 GAS2L2 GCM2 GGH GJB2 GLP2R GLRA1 GNAT2 GP9 GPHB5 GPNMB GPR15LG GPR31 GPR45 GPR61 GPRC5A GPX2 GREM1 GRID2 GRIK4 GRIN2B GRK1 GRK7 GSC GUCA2B GUCY2C GYPE GYS2 HAND2 HAPLN4 HBQ1 HCRT HCRTR2 HHATL HLA-DPA1 HLA-DQA1 HLA-DRA HMGCS2 HMMR HMOX1 HORMAD2 HOXD12 HPD HRC HRH4 HSD17B2 HTN1 HTN3 HTR1A HTR3C IAPP ICAM1 ICAM4 IDI2 IFITM1 IFNA16 IFNA2 IFNA21 IFNA4 IFNA7 IFNA8 IFNW1 IGFBP5 IGFL1 IL17F IL23R IL25 IL27 IL3 IL32 IL9 INHBA INSL5 INSL6 INSRR IQCF2 IQCF3 IRGC ISLR ISX ITGA5 ITGB5 IZUMO1 KCNA6 KCNA7 KCNG2 KCNH1 KCNK16 KCNK4 KCNV2 KDELR3 KIAA0408 KIAA1614 KIF20A KIF24 KIF2B KIF2C KIF4A KLHDC7B KLHL1 KLHL11 KREMEN1 KRT14 KRT16 KRT23 KRT27 KRT3 KRT33A KRT35 KRT36 KRT71 KRT72 KRT73 KRT84 KRTAP1-5 KRTAP17-1 KRTAP3-1 KRTAP3-3 KRTAP4-12 KRTAP4-4 KRTAP4-7 KRTAP9-4 KRTAP9-8 LAMA4 LAMC2 LBX1 LCN1 LCN2 LCP1 LCTL LDHAL6B LDLR LECT2 LGALS1 LGI1 LHX5 LIM2 LIPG LMAN1L LMX1A LOX LRRC19 LRRC3 LTB4R2 LUM LUZP4 LYG2 LYN LYPD4 LYZ MAGEB3 MAGEB6 MAST1 MAT1A MBL2 MC3R MC5R MCM2 MELK MFAP2 MGP MKI67 MLANA MLC1 MLNR MMD MMP1 MMP11 MMP12 MMP20 MMP26 MMP27 MMP3 MMP9 MOGAT3 MOS MRGPRX2 MSH4 MSN MT2A MTHFD2 MTNR1A MTNR1B MUC7 MYADM MYBPH MYEOV MYH1 MYH13 MYH6 MYH7 MYL2 MYLK2 NANOS2 NCAPG NCR3 NEK2 NEUROG1 NEUROG2 NKX1-1 NKX6-2 NLRP13 NLRP6 NMBR NMUR1 NNMT NOX3 NPAS4 NPFF NPPC NPY2R NTSR2 NUSAP1 OBP2A OLFML2B OLR1 OMP ONECUT1 OPN4 OPRD1 OR10A4 OR10C1 OR10H2 OR10J1 OR11A1 OR12D3 OR2A4 OR2B3 OR2C1 OR2C3 OR2F2 OR2J3 OR2K2 OR2L13 OR2S2 OR2W1 OR3A2 OR51M1 OR52A1 OR5I1 OR5K1 OR6A2 OR6B1 OR7A17 OR7C2 OR8D1 OTOF OXT P2RY4 PAPOLB PAPSS2 PAQR9 PCDH15 PCDHA2 PCDHB1 PCDHGB6 PCDHGC4 PCDHGC5 PDCL2 PDE6C PDE6H PDGFRB PDPN PDZK1IP1 PGAM2 PGBDF PHOSPHO1 PHOX2B PI3 PITX3 PKD1L1 PLA2G4D PLAT PLAU PLAUR PLOD2 PLSCR2 PNPLA5 POLR3E POSTN POU3F4 POU4F3 PPEF2 PPP1R14C PPP1R3A PPP3R2 PRC1 PRG3 PRM3 PROK1 PROZ PRR11 PRRX1 PRSS8 PSORS1C2 PTCH2 PTH PTHLH PTN PTPRCAP PURB PXT1 PYCR1 PYGM R3HDML RAD51AP1 RAG2 RARRES1 RARRES2 RBPJL RCVRN RETN RETNLB RFPL1 RGS2 RLBP1 RNASE11 RNF133 RNF148 RP1L1 RSPO1 RTN4RL2 RXFP2 RXFP3 S100A10 S100A14 S100A7 S100A8 S100A9 SACK1D SCGB1D1 SCN1A SCT SERPINA1 SERPINA2 SERPINB12 SERPINB3 SERPINE1 SERPING1 SFRP2 SFT2D3 SH3KBP1 SHANK1 SHOX SIRPA SIX6 SLAMF8 SLC13A1 SLC14A1 SLC16A1 SLC17A3 SLC17A6 SLC22A6 SLC22A9 SLC25A31 SLC2A3 SLC2A4 SLC32A1 SLC45A1 SLC5A4 SLC6A7 SLC7A13 SLC7A5 SLC9A3 SLFN11 SLPI SMCP SNCB SNX10 SOX10 SOX14 SOX21 SOX9 SP7 SPACA3 SPARC SPATA19 SPDYA SPG7 SPHK1 SPIN2A SPINK1 SPMAP2 SPO11 SPP1 SPP2 SPRR1A SPRR1B SPRR3 SPTA1 SPZ1 SRY ST3GAL5 STC1 STH SULF1 SULF2 SYT8 TAAR1 TAAR2 TAAR5 TAAR8 TAAR9 TACR3 TAGLN TAS1R2 TAS2R13 TAS2R3 TAS2R4 TAS2R40 TAS2R41 TAS2R7 TAS2R8 TBR1 TBX22 TEAD2 TECTB TEKT1 TESC TEX12 TFDP3 TGFBI TGM2 THBS2 THY1 TIMD4 TIMP2 TK1 TKTL2 TM4SF1 TMC1 TMC2 TMCO2 TMEM130 TMEM158 TMEM26 TMEM45A TNC TNFAIP6 TNFRSF12A TNFRSF13C TNNI2 TNP2 TOP2A TPH2 TPO TPX2 TREH TREML1 TREML2 TRHR TRIB3 TRIM50 TRIM54 TRIML1 TRIP13 TRPM1 TRPM5 TSSK2 TTLL2 TUBA1A TUBA1B TULP2 TWIST1 TXNRD1 TYROBP UBE2C UBQLN3 UCP1 UHRF1 UMOD UNC93A UPK1A UROC1 USP26 USP29 UTS2R VCAN VENTX VN1R2 VN1R5 VSIG2 VSTM1 VWC2 WDR64 WFDC11 WNT1 WNT8A WWC2 XBP1 XKR7 ZBTB32 ZC3H11D ZIM3 ZNF157 ZNF491 ZNF549 ZNF804B ZP4 ZSCAN10 ZSWIM2 ZSWIM4

Column: Table4.xlsx-D-A_diff-id
Genes (1768): A2ML1 ABAT ABCC3 ABL2 ABO ACAA1 ACAA2 ACAT1 ACOT11 ACOT7 ACOT9 ACOX1 ACOXL ACP5 ACP6 ACSBG1 ACSL5 ACTC1 ACTG2 ACTN1 ACY1 ADA ADAM12 ADAM19 ADAM23 ADAMDEC1 ADAMTS12 ADAMTS2 ADAMTSL4 ADCY3 ADCY7 ADCY9 ADIPOR2 ADORA2B ADRB1 AEBP1 AFAP1 AFAP1L2 AGPAT4 AGR2 AGTPBP1 AGTRAP AHR AIF1 AIFM3 AK1 AKAP12 AKR1C2 AKR1C3 AKT3 ALDH1A1 ALDH1L1 ALDH1L2 ALDH4A1 ALDH5A1 ALOX5 ALOX5AP ALS2CL AMD1 AMIGO2 AMOTL1 AMT ANKH ANLN ANP32B ANPEP ANXA1 ANXA10 ANXA2 ANXA3 ANXA5 ANXA6 AP1G2 AP1M2 AP1S2 APCDD1L APLN APLP1 APOE APOL1 APOL4 APP AQP3 AQP9 AR AREG ARHGAP11A ARHGAP21 ARHGAP23 ARHGAP27 ARHGAP29 ARHGAP6 ARHGAP9 ARHGEF10L ARHGEF4 ARL13B ARL14 ARL4C ARRB2 ARSD ARSI ARSJ ASCC2 ASF1B ASPM ASPN ATAD2 ATF7IP2 ATOH8 ATP11A ATP1A1 ATP1A4 ATP2C2 ATP6V1B2 ATP8B1 ATP8B2 AURKA AURKB AXL AZGP1 B3GNT3 B3GNT5 B4GALNT1 B4GALT5 BAG2 BAIAP3 BAMBI BARX2 BASP1 BATF BCAM BCAS1 BCAT1 BCAT2 BCL2A1 BGN BHMT BICC1 BIN1 BIRC3 BIRC5 BLNK BLVRA BMAL2 BMP1 BMP2K BMP3 BMPR1B BNC1 BNIP3 BNIPL BRCA1 BTBD16 BTG2 BTG3 BUB1 BUB1B C14orf132 C18orf54 C19orf18 C19orf33 C1QA C1QB C1QC C1QL1 C1R C1S C1orf116 C1orf162 C3AR1 C3orf62 C5AR1 C5orf34 C9orf40 CA2 CAB39L CACNA1D CACNA2D1 CAD CALB2 CALD1 CALML3 CALML5 CALU CAMK2N1 CAP2 CAPN13 CAPN2 CAPN5 CAPN9 CAPNS2 CAPS CARD11 CASP14 CASQ1 CAV1 CAV2 CBLC CBR1 CBX2 CCDC8 CCDC80 CCL13 CCL18 CCL2 CCL20 CCL21 CCL4 CCL5 CCL8 CCNA1 CCNA2 CCNB1 CCNB2 CCNE2 CCR1 CCT4 CCT5 CD109 CD14 CD163 CD209 CD248 CD274 CD300A CD36 CD38 CD44 CD47 CD53 CD70 CD82 CD86 CD8A CD96 CD99 CD99L2 CDA CDC20 CDC25A CDC25B CDC25C CDC42EP1 CDC42EP5 CDC50B CDC6 CDC7 CDCA2 CDCA3 CDCA4 CDCA5 CDCA7 CDCA7L CDCA8 CDCP1 CDH1 CDH11 CDH2 CDH23 CDH26 CDH3 CDK4 CDK5R1 CDK5RAP2 CDK6 CDKAL1 CDKN2A CDKN2B CDKN2C CDKN3 CDT1 CDV3 CEACAM1 CEBPA CEBPB CENPA CENPE CENPF CENPH CENPI CENPL CENPM CENPN CENPQ CEP55 CEP72 CERK CES1 CFL2 CGN CHAC2 CHAF1B CHCHD3 CHEK1 CHI3L1 CHML CHN1 CHST11 CHST3 CHST7 CKAP2 CKAP2L CKAP5 CKS1B CKS2 CLCA4 CLCF1 CLDN23 CLDN4 CLDN7 CLEC2B CLEC4A CLEC7A CLIC4 CLIC6 CLIP4 CLMB CLSPN CMYA5 CNFN CNGA1 CNKSR1 CNN3 CNTN1 CNTN3 CNTNAP2 COCH COL10A1 COL11A1 COL12A1 COL15A1 COL16A1 COL18A1 COL1A1 COL1A2 COL3A1 COL4A1 COL4A2 COL5A1 COL5A2 COL5A3 COL6A1 COL6A2 COL6A3 COL8A2 COL9A2 COLEC12 COMMD2 COMT COPS3 COPZ2 COQ2 CORO1C CORO6 COXFA4L3 CPA4 CPE CPNE2 CPNE8 CPVL CPXM1 CRB3 CRH CRISPLD1 CROT CRTAC1 CRYAB CSE1L CSF1 CSF1R CSPG4 CSRP2 CST7 CTAG2 CTH CTHRC1 CTNNAL1 CTSB CTSC CTSE CTSH CTSZ CXADR CXCL1 CXCL10 CXCL11 CXCL12 CXCL13 CXCL2 CXCL5 CXCL9 CXCR4 CYB5A CYBB CYBRD1 CYP1A1 CYP1B1 CYP24A1 CYP26B1 CYP2J2 CYP3A5 CYP4B1 CYP4F12 CYP4F8 DAB2 DAPK1 DBN1 DCBLD2 DCLRE1B DCN DCUN1D5 DDX10 DDX21 DEGS1 DEGS2 DEK DENND1A DENND2D DEPDC1 DEPDC1B DEPDC7 DERA DES DGAT2 DGKA DHCR24 DHRS2 DHRS3 DIAPH3 DIO2 DIXDC1 DKK3 DKK4 DLL1 DMD DNAJA1 DNAJA4 DNAJB4 DNAJB5 DNM1 DNMT1 DOCK10 DOCK11 DOCK2 DOK2 DOK7 DONSON DPEP2 DPP4 DPYD DPYSL2 DPYSL3 DQX1 DSC2 DSC3 DSE DSG1 DSG3 DSP DTL DTX4 DUOX1 DUOX2 DUOXA1 DUOXA2 DUSP1 DUSP14 DUSP2 DUSP4 DUSP7 DZIP1 E2F1 E2F2 E2F7 ECHDC2 ECM1 ECT2 EDARADD EDNRA EEF1A2 EFEMP1 EFNB2 EGFR EGR1 EGR2 EHBP1 EHD2 EHF EID3 EIF5A2 ELAVL2 ELF3 ELF5 ELMO3 ELOVL4 ELOVL5 EME1 EMILIN1 EMP1 EMP3 EMX2 ENAH ENO1 ENTPD3 EPB41L1 EPB41L2 EPB41L3 EPDR1 EPHB2 EPHB3 EPHB6 EPN3 EPS8L1 EPS8L3 EPSTI1 ERBB2 ERBB3 EREG ERN2 ESPL1 ETV5 EVI2A EVI2B EVPL EVX1 EXO1 EXOSC3 EXT1 EXT2 EZH2 F13A1 F2R F3 FA2H FAAH FABP4 FABP6 FADS2 FADS3 FAM20A FAM20C FAM3B FAM3D FAM43A FANCC FANCE FAP FAS FBLN1 FBLN2 FBN1 FBN2 FBP1 FBXO32 FBXO5 FCER1G FCGR2A FCRLB FEN1 FGD1 FGD3 FGD6 FGFBP1 FGFR1 FGFR3 FGL2 FHL1 FILIP1L FJX1 FKBP10 FKBP5 FLNA FLNC FMNL2 FMOD FN1 FNDC1 FOLR2 FOSL1 FOXA1 FOXD1 FOXE1 FOXJ1 FOXM1 FOXQ1 FPR1 FRY FSCN1 FSD1 FSTL1 FSTL3 FSTL4 FUCA1 FUT3 FUT9 FXYD3 FXYD4 FXYD6 FYN FZD2 G0S2 G6PD GABRP GAL GALNT10 GALNT12 GALNT6 GAP43 GAS1 GAS6 GATA2 GATA3 GATA6 GBP1 GBP5 GBP6 GCLM GCNT1 GCNT4 GDF15 GDPD2 GDPD3 GEM GFOD1 GFPT2 GGH GGT6 GINS1 GINS2 GJA1 GJB2 GJB4 GJC1 GLCE GLI4 GLIPR1 GLT8D2 GMPS GNA12 GNB4 GNG2 GNG4 GNLY GOLT1A GPC4 GPC6 GPD1L GPNMB GPR15LG GPR160 GPR161 GPR176 GPR34 GPR37 GPR68 GPRC5C GPRIN1 GPSM1 GPX2 GPX7 GRAMD1C GREM1 GRHL1 GRHL2 GRHL3 GRK5 GSTA4 GSTM1 GSTM2 GULP1 GZMA GZMB HAPLN3 HAS2 HAS3 HAT1 HAVCR2 HCK HCST HDGF HEG1 HERC5 HES1 HES2 HES4 HEYL HIPK2 HK3 HLA-DMB HLA-DPA1 HLA-DPB1 HLA-DQA1 HLA-DQB1 HLA-DRA HMGA2 HMGB2 HMGCS2 HMMR HMOX1 HNMT HOMER2 HOXA5 HOXB3 HOXB5 HOXB6 HOXB8 HOXD10 HOXD11 HOXD13 HPSE HS3ST1 HS3ST3A1 HS3ST3B1 HS3ST6 HS6ST2 HS6ST3 HSD17B2 HSH2D HSPA4L HSPA6 HTRA1 HTRA3 HYCC1 ICA1 ICAM1 ID1 ID3 ID4 IDH1 IDI1 IDUA IER3 IFI16 IFI27 IFI44 IFI44L IFI6 IFIH1 IFIT1 IFIT2 IFIT3 IFITM1 IFITM2 IFITM3 IFT140 IGF2BP2 IGF2BP3 IGFBP3 IGFBP5 IGFBP6 IGFL2 IGSF6 IKZF2 IL10RA IL11 IL12RB2 IL13RA1 IL13RA2 IL15RA IL17RD IL1B IL1R2 IL1RAP IL20RA IL20RB IL22RA1 IL27RA IL2RA IL2RB IL2RG IL32 IL6 IL7R IL9R ILDR1 IMPA2 IMPDH1 INA INHBA INPP4B IPO7 IPPK IQGAP3 IRAK1 IRAK2 IRF8 IRS2 ISG20 ISLR ISYNA1 ITGA5 ITGAM ITGB1 ITGB2 ITGB5 ITGB8 ITM2C IVL JAZF1 JUN KATNAL1 KCNH4 KCNJ15 KCNN4 KCNQ1 KCTD12 KCTD9 KDELR3 KIF11 KIF14 KIF15 KIF18A KIF1B KIF20A KIF23 KIF2A KIF2C KIF4A KIF5C KIFAP3 KIFC1 KIFC2 KITLG KLF10 KLF11 KLF13 KLF15 KLF4 KLF5 KLF9 KLHDC7A KLHL3 KLHL5 KLK10 KLK11 KLK13 KLK5 KLK6 KLK7 KLK8 KPNA2 KRT1 KRT13 KRT14 KRT16 KRT18 KRT19 KRT20 KRT4 KRT5 KRT6B KRT7 KRT75 KRT8 KRT81 KRTAP5-9 KRTCAP3 KSR1 L1CAM LAD1 LAG3 LAMA3 LAMA4 LAMC2 LAMP2 LAP3 LAPTM4B LAPTM5 LATS2 LAYN LCE3D LCP1 LCP2 LDAF1 LDHA LDLR LDLRAD3 LGALS1 LGALS4 LHX2 LIFR LILRB2 LIPA LIPG LIPH LIX1L LLGL2 LMCD1 LMNB1 LMNB2 LNX1 LOX LOXL2 LPIN1 LPIN3 LPL LRFN4 LRG1 LRIG1 LRP1 LRP12 LRP8 LRRC15 LRRC42 LRRC59 LRRC8A LRRC8C LTBP2 LUM LY6D LY6E LY75 LY96 LYN LYNX1 LYPD6 LYZ MAD2L1 MAD2L2 MAF MAFB MAFG MAGEA1 MAGEA10 MAGEA4 MAGEA6 MAL MAN1C1 MAOA MAOB MAP1B MAP2 MAP4K4 MAP7D1 MAPK10 MAPK12 MAPK8IP3 MAPRE2 MARCO MATCAP2 MCAM MCF2L MCFD2 MCM10 MCM2 MCM4 MCM5 MCM6 MCOLN3 MDC1 ME1 ME3 MELK MFAP2 MFAP3L MFAP5 MFGE8 MFHAS1 MGST2 MICAL2 MICB MKI67 MLF1 MLLT11 MLPH MMD MME MMEL1 MMP1 MMP11 MMP12 MMP13 MMP28 MMP3 MMP9 MMRN2 MN1 MND1 MNDA MOGAT2 MORC4 MOXD1 MPHOSPH9 MPP1 MRC1 MRC2 MRPL37 MS4A4A MS4A6A MSC MSH2 MSH6 MSLN MSMB MSN MSR1 MSRB3 MST1 MST1R MSX2 MT1E MT1F MT1G MT1H MT1M MT1X MT2A MTHFD1L MTHFD2 MUC20 MXRA7 MYADM MYBL2 MYC MYEOV MYH10 MYH14 MYL9 MYLIP MYLK MYO10 MYO1B MYO5A NAB1 NADSYN1 NAV1 NAV2 NCAPD2 NCAPG NCAPH NCF2 NCK1 NCKAP1L NDC80 NDE1 NDRG2 NDST1 NEFL NEIL3 NEK2 NEK6 NELL2 NES NETO2 NEXN NFIL3 NFIX NHERF1 NID1 NID2 NKG7 NMT2 NMU NNMT NOD2 NOTCH2 NOXA1 NPAS2 NPC1 NPDC1 NPNT NPTXR NR2F6 NR3C1 NRAS NRCAM NRP1 NRP2 NRXN3 NSUN6 NT5DC3 NT5E NT5M NTN1 NTN4 NTRK2 NUAK1 NUCB2 NUDCD1 NUDT1 NUDT11 NUF2 NUP153 NUP155 NUP188 NUP205 NUP62CL NUSAP1 OAT ODC1 OGFRL1 OIP5 OLFML2A OLFML2B OLFML3 OLR1 OSBPL6 OSCAR OSM OSMR OSR1 OSR2 OTUD1 OVGP1 OVOL1 OXCT1 P2RY6 P4HA2 PADI3 PAICS PALLD PAM PANX1 PAPSS2 PAQR4 PAQR5 PAQR8 PARP1 PARVB PAX6 PBK PC PCDH7 PCMT1 PCNA PCOLCE2 PCP2 PCP4 PCP4L1 PCSK9 PDCD1LG2 PDE10A PDE4B PDGFC PDGFRB PDIA6 PDLIM3 PDLIM4 PDLIM7 PDPN PDZK1IP1 PEG10 PFKFB3 PFKP PGBD1 PGBD5 PGCKA1 PGK1 PGLYRP3 PGM1 PGM2L1 PHF19 PHGDH PHLDA1 PHLDB3 PI15 PI3 PIGR PIGS PIGZ PIK3AP1 PIK3C2B PIK3CD PITX1 PKD1L1 PKIA PKMYT1 PKN3 PKP1 PLA2G2A PLA2G2F PLA2G4F PLA2G7 PLAC8 PLAGL1 PLAU PLAUR PLCD1 PLCD3 PLCE1 PLCL2 PLEK PLEKHA4 PLEKHA6 PLEKHA7 PLEKHG6 PLEKHH1 PLEKHH3 PLEKHN1 PLEKHO1 PLK1 PLK2 PLK4 PLOD1 PLOD2 PLS3 PLSCR4 PLXNB1 PLXNB3 PLXND1 PMAIP1 PMP22 PNCK PNMA1 PNMT PODNL1 POF1B POLD1 POLD2 POLE2 POLE3 POPDC1 POPDC3 POSTN PPARG PPAT PPFIBP2 PPIL1 PPP1R14C PPP1R3C PPP1R9A PPP2R2B PPP2R2C PPP2R3A PRAME PRC1 PRDM1 PRDX4 PRDX6 PRF1 PRICKLE1 PRIM1 PRKCD PRKDC PRMT5 PRNP PROM2 PROS1 PRPF4 PRPS1 PRR11 PRR15 PRR16 PRRX1 PRSS21 PRTFDC1 PSAT1 PSCA PSIP1 PSMB2 PSMB9 PSMD1 PSMD2 PSPH PSRC1 PTCHD1 PTGS1 PTHLH PTK6 PTMS PTP4A1 PTPN12 PTPRC PTPRJ PTPRM PTPRR PTPRU PTPRZ1 PTTG1 PTX3 PVALB PVR PXMP2 PYCR1 PYGB RAB15 RAB17 RAB23 RAB25 RAB31 RAB32 RAB3IL1 RABEP2 RACGAP1 RAD51 RAD51AP1 RAD54L RAMP1 RAN RANBP1 RAP1GAP RAP2A RAPGEF1 RAPGEFL1 RASEF RASSF4 RASSF6 RASSF8 RBL1 RBP1 RBP7 RBPMS RBPMS2 RCN3 RDX RECQL REEP6 RFC2 RFC3 RFC4 RFK RGMA RGS1 RGS10 RGS2 RGS20 RGS4 RHBG RHCG RHOU RHPN1 RIMS3 RNASE1 RNASE6 RNASEH2A RND3 RNF128 RNF130 RNF182 RNF207 RNF26 ROR2 RPA1 RPA3 RPL39L RRAD RRAGD RRAS2 RRM1 RRM2 RSAD2 RTKN RTN4R RTTN RUNX2 RUNX3 RUVBL1 S100A10 S100A12 S100A4 S100A5 S100A6 S100A7 S100A8 S100A9 S100P SAC3D1 SACK1C SACK1D SACS SAMD10 SAMD12 SAMD9 SAMHD1 SAMSN1 SAP30 SATB1 SAV1 SBSN SCARA3 SCARF2 SCCPDH SCEL SCG5 SCIN SCML2 SCNN1B SCNN1G SCRN1 SCUBE2 SDC1 SDC2 SDCBP SEC61G SECTM1 SELPLG SEMA3F SEMA5A SEMA6A SERINC2 SERPINA1 SERPINB1 SERPINB13 SERPINB2 SERPINB3 SERPINB4 SERPINB7 SERPINB9 SERPINE1 SERPINE2 SERPING1 SETBP1 SFRP1 SFRP2 SFRP4 SGCB SGCE SGK2 SGPP1 SGTB SH2B3 SH2D3A SH2D4A SH2D5 SH3BP4 SH3GL3 SH3GLB2 SH3KBP1 SH3PXD2B SH3RF2 SH3YL1 SHCBP1 SHH SHOX2 SHROOM1 SHROOM3 SIDT1 SIGLEC1 SIGLEC10 SIRAL2 SIRPA SIX2 SLA SLAMF8 SLC12A8 SLC14A1 SLC15A1 SLC16A1 SLC16A2 SLC16A5 SLC1A3 SLC1A4 SLC23A2 SLC25A5 SLC27A2 SLC29A3 SLC2A10 SLC2A3 SLC30A2 SLC30A4 SLC31A1 SLC31A2 SLC36A4 SLC37A1 SLC38A5 SLC39A14 SLC39A8 SLC3A2 SLC41A2 SLC43A3 SLC44A3 SLC44A4 SLC45A3 SLC4A11 SLC6A15 SLC7A1 SLC7A11 SLC7A4 SLC7A5 SLC7A7 SLC9A2 SLC9D1 SLCO1B3 SLCO2B1 SLCO3A1 SLFN11 SLIT2 SLIT3 SLITRK6 SLPI SMAD6 SMC2 SMC3 SMC4 SMO SMOX SNAI1 SNAI2 SNAP25 SNCG SNX10 SNX24 SOAT1 SOCS1 SOCS3 SOD2 SORL1 SOX7 SOX9 SP6 SPAG4 SPAG5 SPARC SPC25 SPHK1 SPI1 SPINK1 SPINK4 SPIRE1 SPIRE2 SPOCD1 SPP1 SPRR1B SPRR2G SPTBN5 SRC SRD5A1 SRGN SRMS SRPX SRPX2 SRXN1 SSH3 SSRP1 ST3GAL1 ST3GAL4 ST3GAL5 ST3GAL6 ST6GAL1 ST8SIA4 STAB1 STAP2 STARD4 STAT1 STC1 STC2 STIL STK17A STK3 STK32A STMN1 STMN3 STOM STRAP STX2 STXBP1 SULF1 SULF2 SULT1A1 SULT1A2 SULT2A1 SULT2B1 SURF4 SUSD3 SV2A SYT11 SYT17 SYT8 SYTL1 SYTL2 SYTL5 TACSTD2 TAF4B TAGLN TAGLN2 TAP1 TAP2 TBC1D16 TBX1 TBX2 TBX3 TBX6 TCF19 TCF4 TCF7L1 TCN1 TCP11L1 TEAD2 TEAD4 TESC TEX2 TFDP1 TFF1 TFPI2 TGFB1I1 TGFB2 TGFB3 TGFBI TGFBR1 TGFBR3 TGM1 TGM2 TH THBD THBS1 THBS2 THRB THY1 TIMELESS TIMP2 TINAGL1 TIPE3 TJP3 TK1 TLE2 TLR1 TLR2 TLR8 TM4SF1 TM7SF2 TMC4 TMC7 TMCC3 TMEM106C TMEM109 TMEM125 TMEM134 TMEM139 TMEM154 TMEM158 TMEM163 TMEM176A TMEM185B TMEM38B TMEM40 TMEM45A TMEM45B TMEM47 TMEM51 TMEM63A TMEM65 TMEM97 TMPRSS11D TMPRSS2 TMPRSS4 TMT1A TMTC1 TNC TNFAIP2 TNFAIP3 TNFAIP6 TNFRSF12A TNFRSF14 TNFRSF18 TNFRSF19 TNFRSF1B TNFRSF21 TNFSF13B TNFSF15 TNFSF9 TNNC1 TNNI2 TNNT1 TNNT3 TNS4 TOB1 TOP2A TOX TPD52L1 TPI1 TPM1 TPM2 TPST1 TPX2 TRAK1 TRAM2 TRAPPC6A TREM1 TREM2 TRIB3 TRIM2 TRIM29 TRIM31 TRIM47 TRIP13 TROAP TRPM4 TRPS1 TRPV2 TSPAN1 TSPAN12 TSPAN4 TSPAN5 TSPAN7 TSPAN8 TTK TTLL3 TUBA1A TUBA1B TUBA1C TUBB TUBB2B TUBB3 TUBB6 TWIST1 TXNIP TXNRD1 TYMS TYROBP UAP1 UBE2C UBE2E2 UBE2L6 UBE2T UBE2V2 UBQLN1 UCHL1 UCP2 UGT1A1 UGT8 UHRF1 ULBP2 UPK1A UPK1B UPK2 UPK3A USP1 USP13 USP18 VASN VAV3 VBP1 VCAM1 VCAN VEGFC VGLL1 VILL VIM VIPR1 VKORC1L1 VSIG2 VSIG4 VSNL1 WASF1 WDHD1 WDR62 WDR76 WFDC2 WIPF1 WNT11 WNT5B WNT7B WWTR1 YPEL3 YWHAH YWHAQ ZBED2 ZEB2 ZIC2 ZNF211 ZNF281 ZNF320 ZNF367 ZNF429 ZNF439 ZNF440 ZNF486 ZNF532 ZNF552 ZNF600 ZNF626 ZNF662 ZNF682 ZNF692 ZNF83 ZNF91 ZSCAN4 ZWINT
